Paper: PMC6841698
Source: Rummagene, which extracts columns of genes from supplementary tables. Genes are given as human symbols even where the study used another organism, and not in the table's order.

Column: 41598_2019_Article_52617.nxml--Characteristic
Genes (15): PIK3CA, TET2, ATM, FBXW7, APC, NF1, BRCA1, NOTCH1, RB1, TSC2, MSH2, PTCH1, TSC1, BRCA2, TP53
